Paper: PMC8769072 (part 4 of 5)
Gene lists read by software from the paper's tables and supplementary files (Rummagene). Names were converted to human gene symbols, whatever the organism studied; row order is not kept.

Column: MSB-18-e10584-s016.xlsx-HD1_P8-gene_name
Caption: only under the Ca2+ condition, suggesting that Ca2+ primed the protein for binding (Dataset **EV9**)  Dataset EV9  Click here for additional data file
Genes (1409): HECW2, YAP1, PAK1, NDUFS3, MRTFB, FHIP1A, SLC12A2, RSPH6A, NSUN2, CALR3, SPATA31E1, NPIPB13, RALGDS, AGBL5, DIDO1, CSRNP1, NAV3, MSANTD1, CPLANE1, POMZP3, PKP4, PIAS2, KAT14, TNXB, NEK9, CDKN2AIP, COL12A1, WDR90, EVI5, MUC3A, DCAF17, DOCK8, SEC14L1, DOCK7, MAP3K13, SCYL1, ANKRD11, AMIGO3, KLHL5, PRDM16, ATP6V1C1, ZBTB40, BCAR1, ALDH2, DCAF1, GPR156, SECISBP2, TNNT1, SLITRK5, PHC2, CEP250, SZRD1, PRTG, ASAP1, MAK, ARAP1, PCDHGA1, HSH2D, THAP8, USP48, PRRC1, MAP1S, ZFHX3, OCLN, ARX, AFAP1L2, CCDC91, CNOT12, PNPLA3, ATXN3L, PAG1, NR1D2, TASOR2, FNBP4, NCOA2, SCN8A, MLXIPL, ZIC1, WIPF3, MYOF, CNKSR3, CBX1, SYVN1, NOXO1, WNK1, JADE1, ATG2A, SYNPO, CNTRL, NFAT5, IRS2, SENP5, ZBTB44, TNFRSF10B, APBA2, TRIO, FAM89A, POM121C, SPATA31F1, PUM2, CTSB, KIF2A, PRR23E, PIEZO1, NDFIP1, KRIT1, CHD7, PIK3R1, MUC6, HK1, KIAA0586, MRPL43, ZNF280B, CCDC14, PALMD, ITIH4, COL20A1, VPS50, NUP210, KCNH2, ANLN, LRP10, MTRR, MAGEA10, ANKHD1, GEN1, ZMIZ2, TEKT5, AHDC1, SCAMP4, EIF4EBP1, KLHL4, NRBF2, PRSS16, TAOK1, MAST2, ANGPT2, ADAM29, PKNOX2, NSD1, SFMBT2, KMT2C, SHC1, SSC5D, KATNBL1, ATRX, ZBTB43, ABRA, IRF2, MS4A14, RANBP2, MBD1, LANCL2, DMRT3, FGFBP3, TBX2, LURAP1, BMPR1A, MED15, PHACTR3, NKX2-4, TOB1, GCK, PIK3R4, HSPB1, WBP2NL, USP54, EIF4G3, SLC26A4, POU4F3, PXN, TP53, C2CD3, WWC2, RIN1, FAM199X, SPTBN4, SPATA46, PRR16, SELENOH, ZFYVE16, PRAG1, PDE4DIP, INPP5A, LRSAM1, CLMN, SBF2, PIP5K1C, CEACAM19, EPC1, UBFD1, POM121, PEAK1, PTPN22, USH1C, C1orf116, COP1, DEFB116, SMCHD1, DPPA4, ZFPL1, MICAL2, JMJD1C, ADCY8, SYNJ1, MINAR2, AMELX, RUNDC1, ZNF443, SHKBP1, USF3, LIMCH1, WHRN, LRRC17, CTTNBP2NL, AGPAT1, NHSL2, VPS13D, SF3A1, UNC80, SLC34A2, MBD5, ZSCAN9, DOK7, TET3, CCDC61, EBF1, IFI16, PRRG2, CCNJL, ZBTB7B, PKN1, CUL7, SPMIP5, PPP1R3A, SPRTN, KANSL1, NSUN7, DOCK4, HIC1, CLEC17A, ZNF860, NPIPA3, BICRA, ARHGEF10, MDC1, ADGRG1, SPECC1, TMEM266, ETS2, IMMT, POM121L2, ARHGEF5, LMO7, ZBTB20, USP10, KRABD3, ETV3L, TCOF1, MAP3K21, CBX6, TAB1, PVRIG, KRT33B, PPP1R13B, ANK2, PHACTR4, MUC1, STON2, IHO1, MACF1, SEC23IP, FOXP2, TNS2, STPG1, HAND2, SHOC1, TMEM59L, KCNIP3, TULP4, MUC3B, MYRF, USP9Y, NLRP1, DNAH1, MYPN, RNASEH2B, USP6NL, PRRC2C, VWA7, HIVEP3, FAM120AOS, SGSH, PRUNE2, NUP153, RUNX1, BCL2L13, DCAF5, SHISA5, PRRG3, ATP11B, MAP3K4, SYTL2, MED25, ZFP69B, KNDC1, ZFHX4, CDH12, BCL2L14, NHS, ADAMTS14, SH3YL1, ZNF532, ISG20L2, CFAP54, NOL4L, HDAC4, NLGN1, GRIN2B, NCOR1, SHISA4, CCDC93, ZBED1, ZNF462, ATXN2, CEP192, SACK1C, ATF4, KMT2D, ZG16B, GFRA2, JAG1, GJD3, ANKRD30B, DEPDC5, R3HDM2, GRM5, ZMYND15, VPS37A, SP3, PRRC2B, SHROOM2, ZNF318, SRRM1, EVI2B, PEX5, CCDC86, PIK3R2, SALL3, SUSD6, TOPBP1, DMD, GLIS1, DMXL2, VEPH1, SRC, FGD1, STRADB, KSR2, MED12L, ZNF143, BEST1, GLI3, LCP2, NCOA6, TNK2, MEF2A, DLG1, KCNH4, GOLGA4, MED17, VCAN, PAX8, ASXL2, HNRNPU, DUSP5, PCNX1, PLAGL2, RUNX2, BICRAL, NCKAP5L, GRID2IP, MAMLD1, LTAP1, DICER1, KATNIP, BCL11B, NCAN, AGAP1, HLF, HTR6, C2CD2L, CATSPERD, PAX6, SNX17, ZNF362, STK36, SFXN5, PLEKHG2, HECTD1, PHC3, DTNBP1, NAP1L5, RIMS2, ICE1, PDZD8, NUP98, PTGER4, IQCK, COL17A1, LRTM3, RBM26, DCDC2, PSD4, CD14, CRY2, EPS15, ZFR2, CHD2, RFX1, MSH3, RTL9, PRKCE, MTSS1, GCM2, HOXB2, KIF26B, ABI3BP, CFAP47, SPATA21, TEX44, RER1, DNAH6, TBX19, SMAD4, GNPTG, ATXN2L, FIGN, GAREM2, MYH3, ADGRL2, TNRC6B, SCN9A, USP53, PHC1, SPMIP4, LDB3, PRRT4, ACAN, CNOT4, HOXA13, EGR1, HIPK1, PIAS1, AIDA, ELF1, DNM2, DOCK1, AAK1, PRX, ACY3, NBAS, PIAS3, KCTD18, DNAH3, AKAP9, TTC28, INTS6, NFE2L3, PRKAA1, TMEM51, XRN1, GLI1, FRMPD3, BRD10, SS18L1, RECK, BCL9, CNOT3, SUOX, TPCN1, PTRH1, MED13, PAK4, HUWE1, CAND2, SCN5A, PLA2G4D, SASH1, HERC2, TMPO, YLPM1, ALS2, EPB41L4B, EPOR, PAX1, RTL8C, CIART, DMRTC1B, NEUROD6, MUC7, COL18A1, ARSB, ALPK1, MAP3K20, HEY2, ZNF488, CFAP46, MAP3K1, TCP11L1, ANKRD17, MBD6, ERI3, PIK3AP1, EPS8L3, WNK2, GPIHBP1, MMP17, OR13H1, TRIM8, REPS1, CUBN, ZBTB17, DDO, JMY, KMT2A, VASH1, PIKFYVE, CADM2, MAP1A, ANAPC1, HNRNPLL, NKX2-2, MYOCD, ITPRIPL1, EPB42, WDR83, SPATA31A6, BNC1, ING3, ZNF513, KCNA5, APOC2, CCSAP, NFATC1, SGIP1, ADAM15, ITIH6, ANGPTL2, AGAP9, KIF1B, SDCBP2, FGFR2, RIPOR3, HIVEP2, ZXDC, CUEDC1, NOSTRIN, HFM1, ARHGAP33, SUGP2, TRIM66, PRDM4, EIF4ENIF1, CDKL5, ATG13, ATN1, RWDD1, ARHGAP12, MRNIP, DTNB, DEFB125, FOXB1, TSC22D1, SIM1, MAGI1, TADA3, MAT1A, IRF2BPL, IQSEC3, NEK8, RESF1, CCDC6, FNIP2, PLEKHG4B, MYCT1, BSN, LITAF, MEOX1, C6orf132, MAP3K10, KIF24, FERRY3, VOPP1, GTF2B, SH3TC2, NUP188, PGRMC1, TRIM32, MIDEAS, HMCN2, ARHGEF11, FNBP1, LDLRAD3, OTOG, STAM2, FOXP4, TYW2, SCN10A, TRERF1, CHIT1, VWDE, TFEB, SMC4, RIN2, PCDHAC2, GON4L, DZIP1, FOXK1, TNRC6A, ZNF768, SMG9, IQSEC2, MRPS35, FASTKD2, SORBS2, NKX2-5, CARMIL2, MMACHC, ZNF329, NIT1, KGD4, SCN2A, BNIP3L, MAFB, OTUD1, ZFAND3, CDCA8, EPN2, ENTPD7, OTP, MYO15A, ATP13A1, CDH10, FASTK, ATF6B, H2AC12, PARD3, INPPL1, ARHGAP26, NEDD9, MAGEC1, DENND4C, SPOCD1, LIAS, TMEM61, SQSTM1, ARHGAP31, GPBP1, FOXM1, PMPCA, BANP, IARS2, ZNF214, ZDHHC8, KLF10, RNF14, GABRQ, MPO, LMTK3, LAPTM5, TNS3, FBF1, AASDHPPT, WNK3, EDRF1, KATNAL2, NEUROG2, F12, SMARCC1, EMSY, COL27A1, KTI12, ARRDC4, ADAM17, RNF17, SPIB, DHX29, PPOX, MED12, ASXL3, CDK8, ITGB4, SH3RF2, TET2, SMG7, MTFMT, TEKTIP1, MED19, TANC1, ANKRD26, ZFAND2B, MS4A10, SNRK, ZFP36, CLEC14A, PEAR1, RPGRIP1L, DCC, AMOT, CELSR3, GREB1, FGB, SIPA1L3, MPDZ, MUC4, WDR18, TCERG1L, TAGAP, DLGAP4, ZNF583, NRK, AFDN, STAU2, AMOTL2, PAX3, LENG8, MAPKAP1, INPP5K, MTCL1, SETD1A, JUN, GDAP2, UNK, ARHGAP32, CASP8, PRR14, NUAK2, CIMAP1C, TCF20, HGS, PCDH11Y, RNF44, NCBP1, PIEZO2, SEC24B, TCERG1, HIVEP1, REV3L, SEMA6D, GPR61, PRRG4, ZNF221, SAP25, NUP214, SP7, ZNF24, NAA16, ZC3H13, CCDC66, MGA, CCNI2, MAMSTR, PHIP, CARF, ALMS1, UBR3, KAT6A, PALLD, DAZAP2, SMARCA2, GLYATL2, ADGRL3, RBBP6, XIRP2, RBM46, KRABD4, GAA, TMEM139, EGR4, ATF7IP, GATA2, KLRB1, SLC12A1, DUSP4, VPS37B, INPP5D, LDLRAP1, KCTD19, CDK13, PPFIA2, F8A3, C10orf71, PER1, EZR, ARNT2, KIF22, SPEN, NBPF26, TMEM255A, EIF4G1, DSEL, RETREG1, STAP2, ZKSCAN5, HRNR, MLXIP, GPBP1L1, STK31, PRMT7, PRDM1, PAX7, C2CD2, ESRRG, WASF2, HIPK2, TRIOBP, PLEKHM3, INTS6L, MAST4, FBLN2, SPATA31D4, RAB11FIP2, CDK10, WASHC1, OSBPL5, SPRY3, NUMA1, RAB3IP, AKAP11, MADCAM1, FYB1, DNMT3B, HECTD4, HCN4, SPATA31G1, ANAPC10, CCDC124, BCOR, TMEM202, MYO1C, ARRDC3, SOCS5, CCDC17, NLRC5, WIPF2, CA14, ABHD16A, ADGRV1, ITSN1, PRRC2A, MARCHF11, PCOLCE, TFAP2B, CPEB1, ZNF473, KIAA1210, GCM1, RRM2, QRICH1, AFAP1, GARIN5B, TMEM237, TEX15, PHLDB2, KLRG2, N4BP1, FOXD4, ATF5, EPPK1, GJA8, WWC1, PPP1R10, KNL1, KLK15, SHROOM3, ZNF589, QSER1, FBXW11, GALNT9, SOX17, NDNF, MIS18BP1, SH3D19, CTSE, RTKN, PLSCR4, TALDO1, TGFB1I1, YTHDF1, TP53BP2, AUTS2, DAB1, HEY1, ZNF746, GRM1, SEC24A, TOX2, DNHD1, DCHS1, R3HCC1L, NBPF19, STBD1, MARF1, TTYH2, HES4, RAPH1, MASTL, LMTK1, NUP155, GLIS3, IRAG1, SFTPB, MDM4, EWSR1, TRIM33, PHF7, KCNJ14, ABL2, THEM4, MYCN, DYNLT2B, SHROOM4, TTC23L, HEPH, SPATA31A7, PRSS41, DTX2, BAIAP2L2, GULP1, BAZ2A, CBR1, BPTF, MEIS3, SULT1B1, POLH, ZPR1, GOLGB1, KLF5, BTBD7, HSPA12B, SACK1H, CACNA1B, SRCAP, BAG4, UBE2U, MAPK11, ZP3, NELFB, SHISA3, ROBO3, SCAND3, ARID2, CCNA1, FAM171A1, ZBTB7C, BRAF, ENTREP2, EFHC1, VDR, TNS4, AGFG2, PPARGC1B, HHLA1, TMEM52, FAM110B, MDN1, CNOT2, FOXO3, LZTS1, SARAF, RNF111, OR56B4, RBM27, POU2AF3, TRIM64, NDFIP2, AKAP5, LATS1, TRPM3, TCF7L2, CELSR2, ENTREP3, MMUT, PHRF1, NUDT18, CDK19, TMEM94, SGCE, ZNF512B, ARGFX, BLTP3B, DIO2, JAKMIP3, BCORL1, SPATA31A1, FOXP3, MSH4, SPATA31D1, TMEM150A, RNF43, TTC3, WDFY3, ALG13, EFS, DDN, KIFC2, WIPF1, PARP14, KLHL27, NAXE, MED6, PNPLA6, PARP10, VGLL2, ANKRD34A, CACNA1E, ZKSCAN2, EPHB4, EGFR, SEC14L5, SERF1B, UNC13A, PDE3A, RECQL5, REV1, SERTAD1, PPARD, RECQL4, ZNF48, IL17RD, MNMIP1, TRNAU1AP, SLC6A11, SCYL2, C2orf66, PLCB3, BRCA1, MLLT10, GPR137C, TBC1D5, ROBO2, PGM5, PTGS2, SBNO2, PCNX3, PDS5A, FNDC3B, CRKL, SP1, DNAI3, IQCE, SS18, SPHKAP, TMCC1, PDZD2, GBF1, MPP3, HMCN1, PCNT, SLCO4C1, CBFA2T3, TAB2, VSTM4, HES1, UBAP2, SETD1B, TAF1L, TRPM7, MS4A8, CAMSAP3, CLINT1, FMNL2, ZNF292, EP300, AJUBA, ZBTB47, SPATA31C2, UBN2, KDM2A, MAP3K11, IRAK1, EFCAB5, MYO5A, CLCA1, DAAM1, RNF112, LYST, KAT2B, KMT2E, ZFYVE19, DPYD, BMP2K, SPTBN1, MRPL49, NAP1L1, SH2D3C, MXRA5, CASS4, ATF6, STPG3, BRF2, DOCK5, PPP6R1, INVS, COBL, AEBP1, TNRC6C, TMEM171, TAB3, AP2A1, ANK3, MOCS3, AGAP4, BUB1, APCDD1L, HDAC5, ATP10A, OLFML2B, TFE3, IDS, EYA1, HOXA4, SP2, LRRC25, EGR2, DOT1L, PLCE1, TACC2, CEACAM1, ORC3, PLAGL1, HOXC10, NPAS3, CHD9, SCAMP2, FRMPD4, PRCC, MAP2K3, KDM3B, SIX3, HJURP, KREMEN2, HOXA1, PCDH1, ADARB1, SLC22A23, VEZF1, ARL6IP6, H2AC25, RELB, ASB18, TMEM252, SOS1, MICAL3, GAB1, ROBO4, GJA4, MICALL1, SH3PXD2B, PLSCR3, EP400, WNK4, TBXT, SORBS1, PHLDB1, CAMSAP1, GATAD2A, STXBP3, POU2AF2, ZNF347, CSTF1, PAXIP1, NF1, SETD5, TENM1, POGLUT3, NEO1, MUC2, ATP7A, SOS2, POC5, OOEP, CYSLTR2, RFX5, ATXN1, MUC5AC, NCCRP1, POC1B, FAM171A2, GRID1, TECPR2, CASZ1, CUX2, CEMIP2, KLF4, DNAJC11, FRMD7, CLIP2, DLGAP2, PSD3, SPINDOC, ATXN7, PHF13, PPP2R5B, OSBPL7, BACH2, TP73, ASH1L, GAL3ST4, CEP170, MLLT3, RPH3A, CAMTA2, BLNK, MEGF10, MAP4K1, PMS1, PROM2, TESC, MEIOC, TYK2, NINL, CGB7, IVL, PTCH1, USP9X, ARRB2, BORA, NEDD4, ARID1A, ZNF608, SGSM2, UNC119, MACROH2A2, GAREM1, FOXI2, FYN, SNX11, ATP5F1B, RNF38, CDH20, SSH2, DNAH17, TTLL4, CCDC85C, PGAM4, HRCT1, TGM7, SPATC1, PTPN13, TRIM47, NHSL3, CEP97, PLEKHA6, RNF11, LOXL2, AFF1, KDM7A, GGA3, DVL2, ZBTB16, TCF12, ANKRD55, PRRG1, PTCHD3, ZCCHC14, TTN, NPIPB11, GJC1, AFF3, KIAA1217, CHD8, AMOTL1, KLHDC4, MRTFA, TSEN54, POLR2A, LARP1B, NPAP1, PNN, IHH, EYA3, FCRL3, U2AF2, MYCBP2, HCFC2, NYAP1, C3orf70, ZRANB3, RP1L1, TTF2, MAGEB4, MLLT1, ZFHX2, KHNYN, TGM1, ACY1, C11orf91, PKD2L1, MAP6, PTGS1, ZNF718, MAGED1, AFF2, BBS5, DENND2A, RUSC1, SSBP2, LPA, CAAP1, AEBP2, PUM1, ADGRB1, NELFA, FOXJ3, CBL, UBAP2L, NEK1, KCNN3, F2RL2, CYYR1, GATB, NFE2, KMT2B, CLCA4, DAB2, TMEM115, NEFL, SETBP1, C11orf65, PCF11, RIN3, PRDM10, RC3H1, PUF60, RIMS1, TMEM200A, FRMPD1, ZYX, PIWIL1, N4BP2, RIPK4, MAP3K5, AKNA, CMYA5, COQ9, PLEKHA4, AMBRA1, WIZ, IL27RA, NKIRAS1, PER3, PRRT1, MUC5B, EFCAB6, IRS4, GRAMD1B, AKR1A1, AKAP3, PTCH2, TPRX1, C19orf25, PNISR, EIF2AK3, MEX3C, FASN, KIAA0513, SPON1, WDR97, UBN1, FAM168A, C1orf94, TNIK, DOCK2, SLC35F4, LTK, KLF12, METTL25, RGS18, HDX, CNTFR, PROSER1, ZNF783, RBBP5, CCDC87, RP1, MCF2L, LARP1, TMEM59, ZNF609, LRRC4C, HS3ST3A1, MYSM1, USP24, SEC16A, ODAD4, DCBLD2, FOXN4, UIMC1, GCSAM, ZNF777, RYR2, SACK1G, CNGB1, MAPK1IP1L, CBX2, DOP1B, ANAPC4

Column: MSB-18-e10584-s016.xlsx-KPNB1-gene_name; MSB-18-e10584-s010.xlsx-KPNB1-gene_name
Caption: only under the Ca2+ condition, suggesting that Ca2+ primed the protein for binding (Dataset **EV9**)  Dataset EV9  Click here for additional data file
Genes (39): DISC1, OR13H1, IPO8, NUP153, SLC16A9, PNMA6E, VWA5B2, OR10X1, TRIP10, ZBTB44, OR6C3, LARP4B, OR10H5, NSD3, PLEKHA7, SPATA31D4, KPNA2, POM121C, MRPS2, FBXO6, NSD2, LRRC52, OR5A2, ARHGEF9, PIK3C2B, TM9SF1, IPO7, OR5B12, TENT4A, RABEPK, OR10A5, NUP214, ATP8B1, SELENOI, BRD10, RANBP3, KPNA3, XIRP1, SPATA31D3

Column: MSB-18-e10584-s016.xlsx-Calmodulin-gene_name
Caption: only under the Ca2+ condition, suggesting that Ca2+ primed the protein for binding (Dataset **EV9**)  Dataset EV9  Click here for additional data file
Genes (170): GNL3, SIPA1L3, PARP10, IL12RB1, C8orf58, INKA1, GRAMD4, STRA6, IRF7, CCDC144A, DISP2, DRAM1, PERM1, ACP5, MAS1L, PKD1, IL10RB, SLC67A2, AP2A1, CFAP100, FSHR, NFKBIE, SIN3A, MAST1, CLEC14A, ATP2B1, TSPAN11, NCKAP5L, IL16, DERL3, AMIGO3, HSH2D, BAZ2A, PBRM1, DYNC1H1, TRAPPC14, IQCN, RFFL, TBX19, PAX1, TMX3, FCAMR, SIPA1L1, CCDC62, LILRB5, RUSC2, ATP8B3, TSGA10IP, MN1, SPATA31A6, NLRP1, KMT2A, MPV17, ATP5IF1, PTBP2, XKR5, SRARP, ABCC5, TBXT, CCDC154, ERBB2, MFSD1, DUOX1, DACT1, NALF1, NRF1, CD3E, ILDR2, TRMT44, PRPF40B, TMEM161B, KRT76, BTNL8, SOHLH1, PKN3, LILRB3, ANAPC4, KRT3, PRKCD, SVOP, NFE2L1, MEGF8, TRIOBP, BRWD1, MLXIP, TMEM205, GRIN1, EPPK1, CDK13, SLC39A11, PTK6, CACNA1G, TRAK1, IFNLR1, GAN, IL12RB2, EXOSC10, FGD2, HACD3, NR3C2, ARSD, DNAJC12, MYO15B, PKHD1, RHEX, DNAJC2, TTLL6, VRK2, CYB561D1, PCDH12, TRB, VIRMA, KRT4, NLGN4X, RAB11FIP2, STPG3, SCYL1, CECR2, BCL2L1, CLMB, SFXN5, FAT4, PIEZO2, CHRNA7, ICA1L, PLXNB2, BACE1, PDE1A, CREBZF, GPRASP1, PDZD4, PLXNA4, SLC35B2, SPATA31E1, RCN3, PIP5K1A, ACY1, HEPH, PNISR, CUZD1, TMEM252, CERS3, AKT2, TMEM41B, CCDC8, SIPA1, RUNDC3A, MAP2K4, ELFN1, TRAFD1, SPEG, CTSF, FIGN, SP8, GPR65, TADA3, ZNF175, SPRN, BCL11A, NT5DC2, TMEM203, DEPDC5, CHRNB1, PPP1R8, SLC17A4, KIFC2, P3H3, PLD4, CFAP57, GIPR

Column: MSB-18-e10584.nxml--Unnamed_0; MSB-18-e10584-s004.xlsx-EV_Dataset_2a_Constructs-Unnamed_1
Caption: We established a benchmarking set of 34 SLiM‐binding domains from 30 domain families (Table **1**)  Overview of the baits and the outcome of the ProP‐PD selectionsANKRA2AP2B1CALM1CEP55CLTCCRKEIF4EEPS15KEAP1KLC1KPNA4KPNB1MAD2L1MAP1LC3AMAP1LC3BMDM2NEDD4OXSR1PABPC1PDCD6IPPEX14PTK2SIN3ASPSB1SUFUSUMO1TLN1TNKSTSG101USP7VASPWDR5YAP1YES1ZMYND11GSTDCUN1D1SFNIRF3CLIP1
Genes (39): MAD2L1, USP7, TNKS, SPSB1, KEAP1, IRF3, PDCD6IP, ZMYND11, SUMO1, PTK2, CALM1, OXSR1, VASP, YAP1, KPNB1, NEDD4, SUFU, SIN3A, DCUN1D1, TSG101, PABPC1, SFN, MAP1LC3A, MDM2, ANKRA2, EPS15, PEX14, WDR5, KPNA4, AP2B1, CEP55, CLTC, CRK, CLIP1, MAP1LC3B, EIF4E, TLN1, KLC1, YES1

Column: MSB-18-e10584-s010.xlsx-ELM_Benchmarking_Dataset-gene_name
Caption: no motif defined for the bait. Data for the panel are available in Dataset **EV4**  Dataset EV4  Click here for additional data file
Genes (1568): CAMTA1, ETAA1, C8orf58, USF3, TGFB1I1, SLC16A9, TFAP2E, RIMBP3, RESF1, NXF1, ILDR2, NOTCH3, TXNDC15, ZNF473, ARID2, KIF26B, CDH1, SGMS1, MLX, MAU2, PIK3C2B, NEDD4L, USP13, OBSL1, CGNL1, F8A3, TBC1D5, CSRNP1, TPCN1, MAP3K10, CNKSR2, ZNF423, ANK3, ARHGEF12, PSMD9, OTUD7B, ZNF165, NUP155, NFE2L3, PIGQ, PCNX3, TMEM150A, GDPD4, ZNF608, RINL, ASH1L, DLGAP5, CYP4A11, POLA1, POU2F2, PALM, NEMP2, SLC12A2, UBE2U, PPFIBP2, VPS37B, TTYH2, SMTN, MFSD6, UNK, SORBS2, FLVCR2, PDCD1, YTHDC1, KHDC1L, DGKI, ARHGEF17, TECPR1, DRAM1, ZNF783, SGCE, SP140, DOCK5, RELB, SLC39A5, SLC2A7, UBR4, GPATCH2L, KIAA0408, PLEKHA6, MAP3K1, RAPGEF6, PRRC2C, MGLL, OTP, UBQLN3, NPAP1, CUX2, NHSL1, C16orf54, RNF26, ATMIN, RIMBP2, TMEM108, TRIP12, AGGF1, NEDD4, ZNF385C, SETD1A, PDE6A, AGAP9, PDLIM7, LATS2, EGR4, OBSCN, TRAK2, E4F1, NIBAN2, PPP1R8, SLC22A17, MS4A2, GNL3, SS18, PAN3, EYA3, EPHA2, CEP170B, CNTROB, KIAA1210, MAP7, NLGN1, LRRC46, FOXJ3, WDR97, ARHGAP27, MAGEA8, BSN, ROBO3, ZNF574, KLF12, DOCK4, ANAPC4, PCIF1, PRDM10, PTCD1, ASTN1, BTBD7, TALDO1, BCL9, SCN5A, AHNAK2, INKA1, TAB1, SATB1, SP1, LMNA, TRPV2, SCN1A, DPPA4, SVEP1, STON2, GRID2IP, DBNL, BRD4, BTNL8, MAML2, GLIS1, ENO4, KNL1, GCC2, CRY2, STK36, CDH9, GPRC5B, ZNF831, IQCE, CRYBG3, BRI3, MED25, SP4, AP2A1, DNAJC8, NUMA1, APBA3, BCORL1, HOXA13, VEZF1, GPR179, TSHZ1, CATSPER2, UTRN, RUNX2, KIAA1614, SON, EPN3, TBX15, ENTREP2, BNIP3, SAP30BP, C2CD4A, RUNDC1, SLCO2B1, CCDC191, CCDC91, NCOA6, MICALL1, NUMB, AMOTL2, RTEL1, TRERF1, TMEM151A, FRY, TSPY3, SCN3A, DAZAP2, MYO18B, HECTD1, LDLRAD3, ARL6IP6, MRTFB, CSAG1, RSBN1, APPL1, PRRG1, TBC1D15, NUTM2D, BIN1, ICE1, ROBO2, TNK2, SLCO4A1, SPIDR, JCAD, ZFR, APBB1IP, DHX34, NLRP2, HYDIN, ELP2, PSD, SCAMP4, TPR, DOCK1, TRIM37, TOM1, COP1, WDR59, IRF2BPL, SNX30, TMEM139, ARID4A, EFS, ASAP2, SCN8A, NTHL1, ZIK1, DSG1, MVP, MICAL1, TACC2, USP10, SPAG8, STPG4, RSPH10B, CHD7, NSUN7, KAT5, PPP6R1, LATS1, INAVA, EPPK1, HJURP, PIP5K1C, MIDN, PRDM4, GREB1, ABTB3, FAM186B, FAF2, TFE3, SCAMP2, SUGP1, SLC12A7, TSC1, IKZF1, SHISA3, SPNS1, IL17RD, POLE, SUPT20HL1, NCOA4, EHBP1, SLC22A12, NFKBIL1, OSBPL6, ZBTB7B, CC2D1B, ASAP1, DNAH2, TRIM52, FOXC1, NUP62, UBQLN2, FNBP4, ZNF304, ARHGAP6, CLSPN, RFFL, SH3BP4, THAP11, RTN3, SCN11A, GRSF1, FAM53B, MGAM2, POM121C, CPEB2, VAX2, PRKDC, BEAN1, CLASP1, CLMN, NCOR2, TAOK3, KIAA0586, MAP4K5, SBNO2, ATOH8, DVL2, SLC25A35, KLHL24, HSF2, DENND1A, ADD1, PLCH2, WDR83, MYCT1, LMNTD2, MAML1, ZMYM1, ERCC6, RALGDS, DZIP1, DOCK7, TET1, PIEZO1, NOS1, ERC2, OR52I1, C2CD4D, DNAH6, TDRD9, PRR14L, SUSD3, CAMSAP1, FRMPD4, KIFC2, GRIA2, CELSR3, GLIS3, CEBPB, SYNRG, TJAP1, INO80D, PRRG4, ZNF362, ELOA2, ENTREP3, GGA3, CHD5, UBAP1, RANBP2, APBB2, KIAA1671, SLCO4C1, NBDY, PPP1R15A, FHIP1A, AFF1, LENG9, HNRNPM, RIC1, USP27X, C2orf68, POU2F1, GSPT2, SLC35A4, CCDC177, ZNF541, STARD8, IQSEC2, PRRT4, PIK3R3, ELL3, RBM14, AP3B2, WWC2, WDR37, NDUFB8, TRIM47, GRAMD1C, TMEM171, GOLGA3, MAP1S, TSHZ2, ZNF197, TTC28, ZSCAN4, RPGRIP1, TRIP11, NPIPA3, WBP1, ZNF469, BLZF1, TTLL4, EMD, TMBIM1, RNF4, RGPD3, ESR1, ITPRID2, RUSC2, RHBDD1, CRTC2, ZHX1, SP3, SH3YL1, PRRG2, TMX3, SIX4, CDK12, WNK1, TTC31, FOXP4, NYNRIN, DAB2, COBL, HNRNPC, PICALM, IRAK1, MYO18A, CDC40, LRP10, MBNL1, MGRN1, TCF7L2, ATP8B3, BTBD8, APOBR, ATF7IP2, SLA2, NUAK1, ARRDC1, CACNA1S, ANKRD54, ATG2A, RETREG3, DMTN, C12orf71, RNF213, CDKN2AIP, ATM, TM2D1, PNPLA6, PCDH12, PEAR1, PTPN22, MAP2K4, NOBOX, SAP25, NUP98, TRAFD1, BMAL2, BPNT2, PPP1R12A, EGR2, KRT77, TMEM131L, RNF223, SMN2, PKNOX2, FAF1, ZNF471, LMO7, GRIN2D, CCNH, RAD54L2, PLEKHG3, PIEZO2, CHUK, LZIC, ERCC8, FAM120C, ZNF487, ZKSCAN5, ADD3, PRSS41, KIAA1549, KMT2E, TCOF1, FAAP20, UBQLNL, SZRD1, RTN4, UBQLN1, PIP4P1, SLC13A3, EGR3, PCDHGC5, CDH6, CYP26C1, WBP2, CABIN1, FAM8A1, DDN, DCAF1, GBF1, CENPB, CHTF18, CYYR1, DMRTB1, OSER1, KLF5, KIF23, RTP5, LITAF, SCAND3, SETBP1, KLC4, MESP2, NUAK2, ANKRD55, MEIS2, AATF, POU2AF2, SNTA1, ZMYM4, NBPF20, KDM6A, CAMSAP2, DENND4C, ATN1, VOPP1, EGFR, JMY, GADD45GIP1, KMT2D, MTA1, CAMTA2, DTNBP1, ZNF878, SLC7A6OS, PEX5L, IL31RA, PDZRN4, ANAPC2, ATG13, UBE2L6, KCNJ3, NEDD9, CBLB, NUCB1, CYP2U1, SIPA1, MTOR, ADGRL2, ING3, ZNF784, SPMIP4, CC2D1A, NUP58, RAB3IP, FAM13C, EZR, PRPF40B, PERM1, RBM15, BCR, PLEKHN1, ZDHHC8, BLTP3A, PARN, VPS9D1, DMTF1, ZNF329, ADNP, NELFA, MARF1, CDH4, ZNF516, ZNF862, YLPM1, ADAM17, BUB1, TP63, HOXB2, IRS1, NEO1, PDE4DIP, NCOA1, UNC13A, PTPN6, BCL7C, APP, PIAS3, CGN, WIPF3, HERC5, RNF115, ARHGAP22, HABP4, DNMT3B, STAM, INPP5K, DISP1, DAG1, INO80E, IQGAP3, AKAP9, JMJD1C, CEP68, ARAP2, SLC12A1, GRIN2B, ERRFI1, SCYL1, ZKSCAN4, PCNT, GOLGA8A, CLINT1, GRIK3, SETD1B, EVI5, LARP1, REPS1, FAT4, PRX, TLK2, MLXIPL, MLLT6, TMEM179B, LDLRAP1, PATL2, PEX5, DSC3, SP8, ZBTB7C, KIF21A, ANKHD1, FIGN, EME1, HAP1, MAL, PTPN12, MORC4, SLC9A2, EPN1, SECISBP2, EMSY, VWA5B2, VPS54, TMEM61, ASXL3, ACKR5, TONSL, PER3, PGR, MYPN, TRIP6, ANO7, GOLGA2, SDCBP2, STAG3, TPTE2, SCAMP3, BCL11B, CCDC13, ISL1, TENM1, TRIM59, PIP4P2, NKD2, SLC34A2, SEH1L, PHF2, DOCK3, RNF111, DAB2IP, SH3BP2, C19orf25, TPX2, RINT1, CDH2, ZNF653, HIVEP3, SRF, PTK6, SHKBP1, MAFB, CARD11, NPM3, ARHGAP31, CHAF1A, CDK19, REL, N4BP2, SLC39A11, CMTM3, GARIN5B, SPATA31A6, FAM90A22, SLC9B2, WDR18, MS4A8, IL10RB, SLC35A5, MITF, RRAD, TFG, C3orf80, GPBP1, FRYL, NOTCH1, ESS2, SLC67A2, R3HDM1, ZMYM2, NR3C2, AGFG2, E2F3, PKP4, ABCA2, ALKBH5, SIPA1L3, EIF3G, NHSL3, ADAM29, PIK3R6, IRF7, MED26, NDFIP2, RBM33, MAP1A, CFAP36, ATP10D, ETV2, DEAF1, SMCR8, TEX44, PLEKHO1, PCDH1, SPI1, CUL4B, MAGEE1, VCL, PEG3, ANKRD62, MAGI2, TULP3, SH2D3A, R3HDM2, BICRAL, LTAP1, POM121L2, TMEM174, CUEDC1, CDH12, IRS2, TRAPPC4, POU4F1, ACY1, AGFG1, WEE1, SPATA31E1, RNF17, CECR2, SPAG5, VPS37A, MEF2C, TTLL5, ZBTB44, BRD8, SPICE1, LPIN1, UBN1, IRF4, ZMYM5, BAZ2B, EGR1, KRT76, TFAP2C, INF2, SCIMP, MDC1, TMEM158, ZDBF2, MRNIP, SLC1A1, C6orf132, RBM20, IL16, PRR7, MS4A10, FLG2, ZFC3H1, SPRN, TAGAP, NFE2L1, GAREM1, DNAJC12, CDK13, R3HCC1L, PIK3R2, SHANK1, CBLC, SACK1H, SPIB, MAML3, DISP2, EIF3A, PLEKHA5, SYNM, TEX13C, HSFX4, PDE6B, PRDM8, IFT52, SHISA5, MYO15A, BAIAP2L2, CA10, CHD4, KMT2C, RASAL3, TSG101, GPBP1L1, SAGE1, SYNPO2, PRRC1, ILDR1, SHTN1, MKRN1, DLGAP2, CHMP1B, BBS5, PRRG3, MALL, PLEKHA4, STAP2, DMRTA2, HDGFL2, PAX1, CELF1, BAHD1, HOMEZ, NEURL4, NCKAP5L, MICAL2, RAD18, ELK4, WBP1L, PATJ, CBFA2T3, KIF26A, MRPL54, MTHFD1L, IQSEC3, TAF4, TOM1L1, CBFA2T2, WTAP, CKAP5, OSBPL11, TMEM44, SHANK3, MIER2, ATF2, DST, PLIN5, SUFU, MIB2, FMO1, NFE2, LRRFIP1, TREH, BNIP5, WNK2, CBLL1, ENTREP1, MISP, PELP1, SIM2, PEAK1, GPIHBP1, SHROOM3, RAB11FIP2, CUX1, TMEM132B, UPF2, FIP1L1, CHD8, NFATC4, PPFIA1, FAM193A, SH3D19, ZIC3, ARHGAP32, BICRA, WDR13, CCDC87, KAT6A, CACNA1A, RDH14, GRAMD1B, HNF1B, MYOCD, CRTC3, LARP4B, VSIG10L2, DEPDC5, TSPOAP1, TEX13A, TTC3, LAX1, R3HDM4, AFTPH, SLC1A4, HSH2D, UVSSA, MYO1E, TNRC6A, ZNF526, PHF7, LRRN1, HEYL, ATRNL1, CIC, EWSR1, TSPO2, SHROOM2, GSDMD, NECAP1, SASH1, GPR176, C1orf159, UBAP2, NACA, BMI1, ZBTB21, GAB4, GFM2, FRMPD1, SUSD6, ELP5, CDHR2, UVRAG, ZNF419, PPM1J, CHD3, NEUROD2, MINDY4, ZMIZ1, TASOR2, ESPL1, IVL, RTTN, HIPK3, PPP6R3, SLC16A5, NRK, NPAT, EIF4ENIF1, BAIAP2L1, CTTNBP2NL, CASKIN2, SLITRK5, POU5F1B, ITPR3, LRRK2, SYCP2L, ZNF804A, SLC43A2, LDLRAD4, MAST4, ATAD2B, PHTF2, PLEC, ATF5, HACD3, PIKFYVE, ETV5, GLI1, ATXN7L1, SOX15, DIDO1, APC2, PRR12, PRUNE2, AKNA, SMAD1, SALL1, MYLK, TRPM7, ARID1A, LENG8, PAK1, IRS4, S100PBP, ATG2B, HERC1, SPEN, DTX2, EHMT1, HTATSF1, ZMYND8, TMEM51, CLEC17A, DENND2D, YIPF4, EIF4G3, SLC25A3, KIAA0513, ELAPOR2, TTF2, ARRDC4, MRTFA, HDAC9, CAMSAP3, KCNB2, ARHGAP18, OR5T3, GNAS, MYO5B, NCOR1, C8orf88, FAM162B, SNX10, ACACB, MGA, ANKZF1, TAF7L, TEX2, SYNPO, C6orf47, WNK4, SYTL2, ARHGEF5, UBN2, SF3A2, EP400, RAD51C, XIRP2, FMN1, MAGED1, MAGEB18, PLEKHG7, PAIP2, MAP4K1, ARHGAP5, RNF38, TRO, CREB1, FOXP3, CACNA1E, TOB1, ANKRD11, SH2D3C, AQP12B, ABHD12, NSD2, AP5B1, DIP2A, SYTL4, PI4K2A, MARK1, BEST1, FAM89A, ABRAXAS2, SIPA1L1, PRPF3, PPP1R9B, RBM8A, PAK2, GAB1, MRPL43, TSPYL2, SAMD11, TP53BP2, NUDT6, EP300, SPEG, HRNR, JUN, RASA1, NUP88, PAIP2B, CACNA1G, DNAJC2, HNRNPK, SHROOM4, ATXN1L, KDR, GORASP2, WASF3, MFAP3L, DENND2B, SPATA31G1, CNGA3, CLEC7A, ALS2, STARD9, DNASE2, NFKB2, CCDC144A, QRICH2, FNDC3B, CTTNBP2, TTLL6, FNBP1, ASAP3, SLC35F4, TM6SF1, CACNA1H, TBX4, USP20, MCC, NDUFB3, NTRK3, ATP10B, ZIC1, KMT2A, ASXL1, SSBP2, ZNF292, TMEM252, HOMER3, CACTIN, THOC1, BCAR1, ZC3H18, PLSCR1, TDRD5, RRP15, PIGG, PRMT2IP, LSAMP, SOBP, SEC16A, ARRDC3, NFE2L2, TULP4, NUDT9, SLC5A7, DDX27, CDH3, TP73, PPP6R2, MIA2, LRTM3, WDR90, TMEM184C, ANKS3, ROBO1, PCDH18, FBLIM1, BNIP3L, SLC27A6, MIDEAS, FAM110B, ZNF436, MYLK2, KCNH3, MEIOC, PLSCR4, TOP2B, ITK, PKD1, ARAF, ACTL6A, CCDC15, ZBTB38, TRMT10B, MT-ND6, IFFO1, WASF2, RHBDD2, TRIM25, TUBGCP5, NUP214, MCM3AP, MEIS3, RTKN, LPIN2, SPATA31D1, GTPBP1, PAX7, STK10, GRM1, NALCN, BAG4, PPP1R3F, SV2A, POF1B, PIK3R1, HDLBP, DTX1, TADA3, DRD1, SYNGAP1, GJB5, SAMD4A, NR0B1, RBM26, PALM3, ZNF513, STOX1, PKHD1, FAM168A, PPARGC1B, NDUFS2, DLX2, PRRC2A, USP53, DCTN1, PRRC2B, ADGRL3, INPP5D, ZBTB48, TRMT2A, RET, SIX5, RYK, ZFHX4, WIPF2, WDFY4, ATXN2, FAM219A, UNC13B, TTYH3, MTMR3, AFF3, PHLDB1, MYO9B, TRAIP, ZNF579, LZTS1, FEZ2, CRCP, BCL2L1, SYT14, RNF11, SELENOH, SCN2A, ZMIZ2, TP53, ANTXR1, KCNT1, SOWAHC, NBPF15, RSF1, PIAS1, LTB4R, TMEM132C, CDIP1, MAGEA10, SRC, STAT6, SRARP, PCARE, SYCE3, ZNF384, HECW2, HOXB5, ZNF318, OR52W1, MTUS2, DYNC1H1, CBX6, RRP12, BECN1, DDX20, ABCC6, PLD4, PSD3, SLC32A1, RHBDD3, CD3E, WT1, ERI3, CCPG1, NBPF9, PIAS4, SRCAP, FOXI2, EXOSC10, SALL3, HCLS1, PTCH1, TSHZ3, CACNG7, SMARCC1, UBXN4, KCNH4, PEX39, MAP4K4, EPN2, C16orf46, CCDC50, POU3F1, MAMLD1, HEPH, N4BP3, SPTBN4, PLEKHM2, GNL1, NRG1, NBPF19, INPPL1, APOL2, SAP130, WASHC1, ZFP36, AEBP1, PLA2G4F, TMEM151B, SPTAN1, EIF4EBP1, FSIP2, MORN1, KLHDC7B, C2orf81, FSD1, STRA6, KMT2B, DMD, MADD, IHO1, MEIOSIN, HERC2, ZSCAN18, PDZD2, ACOT11, GLI2, CEP126, EFNA3, ZNF462, EIF4G1, THAP4, PSD4, GATA6, ABI1, SMAD6, SMARCAD1, MCM9, RNF31, KCNA5, ITSN1, C15orf62, TPTE, RNF135, SV2C, RARS1, CNOT12, ARHGAP9, NFKBIE, MESP1, MLANA, TPSG1, MDM4, CDH10, ZNF142, ZNF609, MNMIP1, ZNF683, ARHGAP11A, NSD1, PHLPP1, TTN, EPS15L1, DTX4, ITSN2, MACF1, FHIP1B, MAST1, RBBP6, CIPC, ZNF786, SNAPC4, CASZ1, KRT4, SFXN5, EPB41L1, CMTM1, SETD5, PPP1R35, TEX19, RIMS2, RRBP1, FOXI1, WIPF1, SLX4IP, PCLO, TMEM92, IPCEF1, PRDM2, NACAD, SQSTM1, RUSC1, CERS5, PRR14, STPG3, MBOAT2, PDE3B, ZNF148, SOS2, TCF24, LBR, TEX14, RNPC3, ZNF638, CEACAM5, TET3, FZD5, GARIN3, BRAF, RCN3, SYNE2, ZNF280D, PAIP1, PYGO2, USP9X, ARAP1, NFAT5, NOTCH4, AJUBA, STX6, PPFIA4, AFG2A, AGPAT2, PHF23, MED12L, LSP1, ANXA7, PHC3, AMER2, RNF146, RUNX3, PPRC1, CCDC187, NIT1, ARRB2, SLC25A23, BAHCC1, GIGYF1, DOCK6, RGPD2, IFNLR1, IL22RA1, BMP2K, ENDOG, SLC22A9, MLF1, EPS15, MAPK7, KDM5D, GJA8, NUP153, STBD1, TOB2, MSI1, MFSD2B, SLAIN1, ARK2N, NAB2, AKIRIN1, ZNF589, USP35, EYA2, CCDC154, OSBPL3, REV3L, FOXK2, IFT172, SP7, MEX3B, KRR1, RNF168, MTCL1, ZC3H4, DRC9, ANKRD17, TMEM114, CBL, MLLT10, EFHC2, ATP12A, POM121, SMG7, DHX29, ZNF484, WASHC2C, RAPH1, LMTK3, NEK9, ZNF532, HDAC5, BORCS5, PER1, PROSER1, TSC22D2, CDADC1, FHOD3, AMOTL1, TBP, ZFHX2, FMN2, SEMA6C, LMTK1, TMEM52, ZXDC, PDPK1, PPARGC1A, HIPK2, RTL9, ZFR2, SOS1, H2AX, FOXP1, NCF4, ACKR2, NUMBL, PTPN13, SHISA4, HDAC4, CTAGE1, GNG5, AFDN, ZFHX3, SCN10A, IGSF9B, PTK2, SMIM34, NASP, MYO9A, DNMT1, SLC6A11, ARHGEF11, TP53INP2, TMEM59L, TMEM94, DENND3, EML4, PPL, AKAP13, GTSE1, SPATA31F1, TOP3A, CIROZ, MXI1, LYPD5, AR, RSPH6A, BMAL1, GPRASP1, MAGEL2, JAK2, UBA2, TSPYL6, MYCBPAP, SH2B1, ERBB4, SCN9A, CCDC141, C11orf68, TNRC18, IRF5, PLEKHA7, SLC12A3

Column: MSB-18-e10584-s010.xlsx-Control_Baits_Dataset-gene_name
Caption: no motif defined for the bait. Data for the panel are available in Dataset **EV4**  Dataset EV4  Click here for additional data file
Genes (52): CNTNAP1, UBQLN2, THAP4, SLC13A2, RIMBP3, RIMBP3C, MAPK8IP3, CYP26C1, GOLGA3, ALMS1, CCDC120, NUP214, CD28, RIMBP3B, ZNF526, TRIM4, ARK2C, SLC25A24, IQSEC2, DYNC1H1, ARHGEF5, POU3F4, CCDC157, AMIGO3, PRCD, PKD1L2, CYP2U1, OSTM1, C2CD2, SCAMP4, AAGAB, CENPB, TNRC18, ZC3H14, FXYD6, PTPN4, EEA1, EHD3, UBQLN1, UNK, CLASP1, STIP1, MS4A18, LINGO3, SVIL, SALL2, BTNL8, AP5S1, MAP1A, DAB2IP, HERPUD2, GAK

Column: MSB-18-e10584-s010.xlsx-Non_primary_paralogue_peptide_m-gene_name
Caption: no motif defined for the bait. Data for the panel are available in Dataset **EV4**  Dataset EV4  Click here for additional data file
Genes (75): SPATA31D4, PAK2, NUTM2B, NUTM2E, RGPD4, CTAGE1, OR10A2, LOC107983987, NUTM2A, EPPK1, ZNF670, NBPF15, RGPD8, NBPF26, MIA2, UBQLN2, USP9Y, CHD5, NBPF9, NBPF10, ERCC6, ATF1, KAT6B, CHD3, TSPY10, DUX4, CDH4, SPATA31D1, NBPF20, AQP12A, ZNF136, NBPF14, TLK1, NBPF19, MAFB, RIMBP3C, WASHC2A, FAM90A23, RIMBP3, POM121C, CDH2, ZNF124, PAK1, TSPY4, SUPT20HL2, NPIPA1, POM121, PDPK1, ZNF20, GCC2, HRNR, RSPH10B2, HSFX3, MDC1, RGPD1, RGPD6, RANBP2, PRX, NBPF8, SON, RGPD3, TSPY1, WASHC1, SPATA31D3, TPTE2, CNKSR3, EIF3A, TSPY2, RGPD2, KDM5C, TSPY8, FAM90A14, RIMBP3B, UTY, SPATA31F1

Column: MSB-18-e10584-s013.xlsx-EV_Dataset_8-Unnamed_1
Caption: domain literature and compiled a set of 124 experimentally validated PPxY motif instances (Dataset **EV8**)  Dataset EV8  Click here for additional data file
Genes (90): RUNX3, ENAH, RUNX2, LATS1, GRIN2D, SFTPC, ITCH, PAX3, NFE2, WNK1, OCLN, WBP1, CYLD, NOTCH3, SMAD1, RTN4, KCNH2, SCNN1G, SF1, PAIP1, SMAD7, RAPGEF2, TNK2, SCAMP3, ADARB1, SMAD2, TTYH2, JUNB, TP53BP2, ERBB4, SMAD3, TAX1BP1, PRRG4, SGK1, PML, NEDD4L, DAZAP2, LITAF, TAB1, ARRDC3, LAPTM4A, KLF5, SPART, LAPTM5, DVL1, BEAN1, SCNN1A, PDLIM7, SCNN1B, AMOT, NDFIP1, UBAP2L, TP63, LDLRAD3, SYNPO, DAG1, BECN1, YY1, EZR, RASSF5, TTYH3, PI4K2A, PRRG2, WBP2, DVL2, AMOTL1, SLC9A3, DDN, ARRDC1, N4BP3, CPSF6, SCN5A, GLI1, TXNIP, WBP11, RUNX1, PMEPA1, MTMR4, NDFIP2, PTCH1, PTPN14, NTRK1, JUN, RNF11, ERBB3, HCN1, TP73, GLIS3, PPARG, LATS2
